Paper: PMC3836993
Gene lists read by software from the paper's tables and supplementary files (Rummagene). Names were converted to human gene symbols, whatever the organism studied; row order is not kept.

Column: pone.0080148.s007.docx-0-HPRT
Caption: house-keeping gene hypoxanthine-guanine phosphoribosyl transferase (HPRT). Primer sequences are shown in Table S1 and **Table S2**  Primer sequences of other genes. (DOCX)  Click here for additional data file
Genes (9): ARG1, CALCA, CCL2, CCL7, CCL8, IL10, NOS2, NR3C2, RETNLB
